Paper: PMC10997628
Source: Rummagene, which extracts columns of genes from supplementary tables. Genes are given as human symbols even where the study used another organism, and not in the table's order.

Column: 42003_2024_6096_MOESM11_ESM.xlsx-Supplementary_Table_9_GWAS_cata-Unnamed_20
Genes (114): ACTR1A, ADAMTS8, AFG2A, ALDH1A2, ALX4, AMZ1, ANAPC10, ANGPT1, ANKS1A, ASH1L, BBS9, BLTP3A, BMP4, BNC2, C16orf95, CALCRL, CAPZA1, CCDC91, CCN3, CDK10, CENPW, CLIC5, CNTN2, COL11A1, COL26A1, COLEC10, CPED1, CYP26B1, DAAM1, DAP3, DBNDD1, DNAJC1, DSTYK, EEF1AKMT2, EFCAB5, EFNA1, EPB41L2, EPDR1, EPHA3, EYA4, FAM3C, FAM53B, FANCA, FOXP1, GDF5, GMNC, GNA12, GON4L, GPX6, HHIP, IGF1, KCNJ16, KIAA1614, KIAA1755, KIF6, KRTCAP2, LGR4, LMNA, LOXL4, LPAR1, MC1R, MCPH1, MLLT10, MOV10, MSRB3, MTX1, MUC1, NSRP1, NUAK1, NUP210L, P4HA2, PAPPA, PARPBP, PI4KA, PRDM6, PRKAG2, PRTG, R3HCC1L, RBBP5, RPL37A, RUNX2, SEM1, SKIDA1, SLC22A4, SLC22A5, SLC39A8, SLC50A1, SLC6A4, SLX4IP, SMG6, SPATA33, SPIRE2, SRR, SSH2, ST7L, SUFU, SUPT3H, TBX15, TCF25, TFPI, THBS3, TMCC2, TMEM273, TNFRSF11B, TPM3, TUBB3, UQCC1, VSTM4, WARS2, WASHC3, WNT16, WNT2B, XKR6, ZSCAN12

Column: 42003_2024_6096_MOESM12_ESM.xlsx-Sheet1-Supplementary_Data_10_Genes_identified_by_FUMA_for_T2-Flair
Genes (337): AAAS, ABI2, ABR, ACAD11, ACBD4, ACKR4, ADAMTS8, ADAMTSL3, AFAP1, AGMO, AKAP13, ALDH1A2, ALX4, AMZ1, ANGPT1, ANGPT2, ANKDD1B, ANKRD13B, ANKRD54, ANKS1A, AQP9, AREL1, ARF1, ARHGAP27, ARHGEF12, ARHGEF2, ARID1B, ARL17A, ARL17B, ASH1L, ASTN2, BAMBI, BANK1, BBS9, BCL2, BLK, BLTP3A, BMP4, BNC2, C16orf95, C1orf185, C8orf74, CALCRL, CALD1, CAPZA1, CARF, CATSPER3, CCDC18, CCDC80, CCDC91, CCN3, CCNO, CDKN2C, CELF6, CENPW, CEP112, CEP120, CLIC5, CLK2, CMPK1, CNTN2, COL11A1, COL14A1, COLEC10, CORO6, CPED1, CRHR1, CRKL, CRPPA, CTSB, CYP20A1, CYP26B1, DAAM1, DAP3, DCST1, DCST2, DEFB134, DEFB135, DEFB136, DHX29, DLST, DMRTA2, DNAJC1, DNAJC13, DPH1, DPM3, DR1, DRAM1, DSTYK, DUOX1, EFCAB5, EFNA1, EFNA3, EFNA4, EFNA4-EFNA3, EIF3L, ENPP2, ENTREP3, EPCIP, EPDR1, ERI1, ESPL1, EXOC6B, EYA4, FAF1, FAM117B, FAM167A, FAM170B, FAM3C, FCF1, FCHO2, FDFT1, FDPS, FOXD2, FOXE3, FOXP1, FOXP2, GALR3, GATA4, GBA1, GCAT, GDF5, GIT1, GMNC, GNA12, GON4L, GPR135, GRAMD2A, GUK1, H1-0, HCN3, HEXIM1, HEXIM2, HHIP, HIC1, ICA1L, IFT22, IGF1, ILRUN, JAG1, JAZF1, KANSL1, KCNJ16, KCNN3, KHDC4, KIAA1614, KIAA1755, KIF6, KLHL24, KLHL25, KRTCAP2, LARS2, LEPR, LGR4, LIN7C, LMNA, LOXL4, LPAR1, LPIN3, LRIG1, LRRC37A, LRRC37A2, LTBP2, MAGI1, MAL2, MAPT, MCIDAS, MCPH1, MECOM, MEOX2, MFHAS1, MICALL1, MLLT10, MNAT1, MOV10, MRPS22, MSRA, MSRB3, MSTO1, MSX2, MTF2, MTMR9, MTREX, MTX1, MUC1, MYG1, MYO9A, MYOF, NAV3, NBEAL1, NEDD4, NHSL1, NME8, NPHP3, NSF, NSRP1, NT5C1B, NT5C1B-RDH14, NUAK1, NUAK2, NUGGC, NUP37, OR51D1, OR51E1, OR52I1, OR52I2, OVCA2, PAPPA, PARP6, PARPBP, PAWR, PAX3, PAXBP1, PCBD2, PCCA, PDE8A, PFDN5, PI4KA, PINX1, PITX1, PKLR, PKM, PLCD3, PLCG1, PLEKHG1, PLEKHM1, PLPP1, PMCH, POC5, PPM1J, PRDM6, PRKAG2, PRKG1, PROX2, PRR23B, PRR23C, PTHLH, R3HCC1L, RARG, RBBP5, RDH14, RHOC, RIBC2, RIT1, RNF11, RP1L1, RP9, RPL37A, RPS12, RPS6KL1, RSPO3, RUNX2, RUSC1, RXFP4, SACK1C, SACM1L, SATB2, SCAMP3, SEM1, SENP8, SERPIND1, SFRP4, SGSM2, SHF, SIRAL2, SIX4, SKIDA1, SLC18B1, SLC25A26, SLC28A2, SLC35G5, SLC38A6, SLC39A8, SLC4A1, SLC50A1, SLC61A1, SLC6A20, SLC6A4, SLX4IP, SMARCAL1, SMC1B, SMG6, SNAP29, SNCAIP, SOX7, SP7, SPPL2C, SPTBN1, SRR, SSH2, ST7L, STH, STIL, SUPT3H, SYT1, SYT11, TBX15, TCP11, TFPI, THADA, THBS3, TIAM2, TLCD5, TMCC2, TMED5, TMEM171, TMEM273, TMEM81, TNFRSF11A, TNFRSF11B, TNKS, TNPO1, TOP1, TRIM46, TRIM68, TRIOBP, TRMT5, TSR1, TTC39A, UBA5, UBTF, UPK3A, UQCC1, VNN2, VSTM4, WARS2, WASHC3, WDR12, WNT16, WNT2B, WNT3, WNT3A, WNT9A, XKR6, YLPM1, YY1AP1, ZHX3
